Gene lists read by software from the paper's tables and supplementary files (Rummagene). Names were converted to human gene symbols, whatever the organism studied; row order is not kept.

Genes (215): NBPF10 OTX1 CAD WNT5A FRAT1 AR CER1 KLHL10 FOXL2 SLIT2 TACR3 RBBP9 ATXN1 FREM1 COL1A2 CCDC88C RNF111 GLI2 GPR101 MUC12 DISC1 PRKAR2B CDH23 PCSK1 PKD2 MLH1 CDC16 GATA2 PMM2 DVL1 LRP6 MSX1 GPR161 PRICKLE2 INPP5E DCHS1 DNMT1 AXIN1 CSPP1 ZNF423 PRMT7 NFKB2 MYH10 CC2D2A FOXA2 AVP ROBO2 PPP2R5B PDGFRB KRT18 ZIC2 BMP2 NIN NPHP1 FGFR1 NOTCH2 DCHS2 PROP1 USP9X DLL4 DSC2 SIX4 SHH FZD1 FGFR3 PSEN1 FANCG IFT140 SMARCA2 KCNMB2 PKD1 VPS13B WDR27 MAPK3 PCDHB14 OTUD4 PSEN2 FAT2 CHD4 FZD8 CPAP BMP8B GLI3 ROCK2 HAUS5 COL1A1 STIL NF1 NSMF HESX1 BRIP1 EGR4 FANCA LRP2 NFATC1 WNT4 SIX5 NKD2 CDON WDR11 JAG1 NSD1 KIF7 STK36 LFNG ARNT2 DMXL2 NUMBL GATA5 CREBBP AHI1 FSHR ZEB2 MTHFR PLCB2 KATNIP LCMT1 TGIF1 CCDC141 GNAS NCOR2 DAAM1 RELN KIF14 FGF8 BMP4 HHAT NDE1 GPSM2 ATXN7 B9D1 GANAB ZSWIM6 SIX6 TCTN1 FANCE TBX2 CHP2 PTCH2 TYW1B ADAM17 ASPM TUBB3 PROK2 BRCA2 SLX4 WASHC5 ROBO1 EOMES OTX2 MAPRE2 DLL1 NFATC2 NKX2-1 SEMA3E DHCR7 DIS3L2 SLC12A6 TBX19 KAT6B KAT6A CTBP2 CEP152 SOX11 SYNE1 NOTCH3 PRKAR2A SEMA3A NBPF9 MYC HHIP VIPR2 CEP290 IGSF1 POMC MAML3 SIX3 POU1F1 CRPPA CEP120 CEP41 MAGEL2 SPG11 LHX4 FANCD2 FANCC RBPJ MARCKS GH1 KISS1R CDC27 LHX9 GLI1 POMGNT1 LHX1 IL17RD FGFR2 NR0B1 KMT2A CFTR BMP6 SMO CHD7 ARID1B ATR PTCH1 PROKR2 ELF4 NBAS CDK5 WT1 MMP7 RAF1 DHCR24 TBC1D32
Column: Table_2.xlsx-Supplemental_Table_2-Supplemental_Table_2_224_reported_mutated_genes_in_PSIS_patients

Paper: PMC10920343
